Paper: PMC9050734
Gene lists read by software from the paper's tables and supplementary files (Rummagene). Names were converted to human gene symbols, whatever the organism studied; row order is not kept.

Column: 41598_2022_8091_MOESM2_ESM.docx-0-Gene
Caption: as previously described3. To prepare a cDNA pool from each RNA sample, total RNA (**1**)  Supplementary Table 1
Genes (5): FN1, VIM, GAPDH, MMP9, WNT5A
